Gene lists read by software from the paper's tables and supplementary files (Rummagene). Names were converted to human gene symbols, whatever the organism studied; row order is not kept.

Genes (16): PPP1R9B, FST, CCL26, PKLR, PTH1R, CCL4, CCL11, NBN, OMD, KLRB1, NPPC, PTX3, CXCL1, SCG3, LY6D, COL9A1
Column: 592_2025_Article_2537.nxml-Table_3-Assay

Genes (17): CASP2, HPCAL1, COL9A1, ITGA6, ITGA11, CCL7, EPO, PLXNA4, CCL26, NT5C3A, NCR1, FCAR, IRAK4, HSD11B1, EDAR, CLEC4G, LTA
Column: 592_2025_2537_MOESM1_ESM.pdf-0-DPP10

Paper: PMC12640314
